Source: Rummagene, which extracts columns of genes from supplementary tables. Genes are given as human symbols even where the study used another organism, and not in the table's order.

Genes (1780): C22orf42, ARHGAP23, NPSR1, PLXNB3, ZNF529, UBE3A, GARIN3, SLC28A3, RASGRF2, ADGRB3, PCF11, NACAD, DSTN, EGFLAM, RFPL3, OR10H5, MAP7D1, LINS1, NUP54, MUC16, IQCE, SCARF2, CHD4, LSG1, TUFT1, PM20D1, SPINK1, AVPI1, DNAH7, SELPLG, THUMPD3, ANKRD36C, TMCC1, GCM2, SEZ6L, DOCK5, MGAT4C, RIPK4, TMOD1, CEP104, TGM4, DNAH14, OR51B6, YBX1, KLHL35, GAS2L2, HS1BP3, CARD14, MRS2, PRKAR1B, MALL, EPSTI1, PSMC4, SLC26A9, OR4K1, FAXDC2, ZNF774, FIBCD1, NPIPB15, RASEF, ICE1, IRF6, ABR, UPF2, PRAG1, PEX6, PRKN, CSMD2, HLA-DQA1, CCDC74B, DENND6B, TBX21, MMP25, B4GALNT3, MASP1, MXRA5, SLC66A3, NCKAP5, CBX4, DHX33, PRDM13, ABCC11, HAVCR1, SLC25A21, KRT86, REST, NEDD4, FAT3, PSPH, MYO5B, CAPN3, MFSD6L, ALPG, NPIPB6, TEX15, ZNF644, ICA1L, DGKH, NPIPB9, KRTAP27-1, TEKTL1, QDPR, ATG10, NOX4, RBM26, LAMA4, FSD2, ZNG1B, TMC3, ZBTB17, TSPOAP1, CDC42BPB, IGFN1, PLCB3, KIR2DL3, PDE11A, CHUK, MUC2, KRTAP17-1, CYP19A1, KRT40, ATOSA, PABPC1, CNTNAP3B, MUC5B, DNMBP, ITGAD, PSTPIP2, DNAH17, RIN1, ZNF729, CEP128, ACOX1, SNX2, SCAF4, KRTAP5-2, ENDOU, PDXDC1, KRT18, NTRK1, TMEM204, MINDY4, FAN1, WDFY4, KRTAP26-1, OR2V2, COL4A5, RSPO4, TLE5, FNBP1, RFPL2, PTPRH, ST13, CD27, OR4N2, ELAC2, CCDC154, PRB2, TM9SF1, TIPE2, ARHGAP21, KRTAP9-2, ASPM, ABHD16B, FFAR3, SH2D3A, DSP, DSE, ABCD1, BCLAF1, ALS2, ZNF804A, ENPP5, GM2A, APLP2, UBR5, URB2, BIRC7, CDC42BPA, HJURP, FCGR2A, NPIPB5, DAPK2, NACA, ACTR1B, CNTNAP2, DLC1, ACSS1, HMCN1, PILRB, TP53, PLOD1, LONRF3, KRTAP5-7, ACP2, ZNF112, PAN3, ACVRL1, RGS12, HFE, PSMB3, CLEC4F, ENDOV, PGAM5, IFI44L, ZNF891, TRAF5, KRT82, SULF2, ZNF730, CASP8, SVIL, SUPT20HL1, SRGAP1, NPC2, TMX4, CRNKL1, MAF, UBTFL1, MSLN, UMODL1, TMC2, ACBD5, HK1, PCNX2, KRTAP10-7, TGM3, DPYD, RYR1, EEF1B2, SH2D4A, SYT10, MS4A7, AMER2, RBBP8NL, ZNF737, BTBD16, USF3, ACAN, PIGZ, ABCA10, RLIM, FAM186A, POM121L2, ZNF423, RYR2, COG2, RTTN, HEATR1, DNAJC16, SPTB, KRTAP4-11, STK11IP, PCDHB7, ANO7, IL4R, C2CD2, CFAP46, MUC4, KDM3B, ANKH, C2orf69, AREG, PCARE, SLC22A31, JPH2, FAM86B1, KRTAP5-3, AHNAK, GALC, PARP4, SELP, CEP70, SDK2, OR51A2, HYDIN, TEP1, GCH1, ZBBX, RNF135, RBP5, GOLGA8K, ZNF749, ADD1, LIG4, SEC16A, INAVA, ACTL7A, ZNF20, KIF16B, ABCA7, TNRC6A, MAN2B1, TTC28, ATM, ARCN1, OR2M4, CDH6, WFIKKN2, NEMF, OR10H1, KDM1A, ABI2, ZNF831, HSF2, CPEB2, ZNF441, MYO5C, IKBKB, DIAPH1, MAPK12, KRT72, OR2T5, FBXO17, OR2T33, RAC2, TPTE, PLOD2, PRAMEF17, OR2L3, SLC25A5, SENP6, PRSS1, GOLGA6A, PHRF1, MCPH1, CRYBG2, EMX1, CDK11A, TPSG1, NT5DC1, PSG5, APOB, MICU3, ITGA11, FOXA2, RALY, HERC6, PRB4, IFITM3, OR11H12, TYMP, NOMO2, VPS13B, LIPE, PGM5, DDX54, COL6A1, CAPN13, DYNC2I2, LILRB3, TTC22, CC2D1A, ZNF333, OR13G1, QRICH2, EPS8L3, TMEM128, KLRF1, CTAGE4, TUBB2B, ZFYVE26, PPP1R1B, MTDH, ANKIB1, STAB2, SPTA1, GOLGA8O, NLN, R3HCC1L, OR4C5, ZNF211, ZNF208, CMTR2, TEX47, ADAM21, ENOSF1, OR51G1, DPPA5, CLN5, MAP3K12, OBP2B, HNRNPM, UNC93A, AKAP3, ATP2A1, S100A7A, PPEF2, ZDHHC11, IKBKE, ADD2, HDAC10, BMP4, PKHD1L1, TYROBP, CLDN19, ZC3H11D, SPDYE5, ZNF479, ARHGEF28, ZNF483, AKAP13, TXNDC2, KIF23, GATM, TST, APOOL, PPP1R3A, USP17L7, OBSCN, TMEM8B, KIF7, LGALS9B, SFXN2, ATAD3B, TTLL9, KIRREL2, NPC1, CHRDL2, LAMA3, EPPK1, POC5, ZNF442, NYNRIN, ANXA10, CLEC18A, MOGAT2, FMO3, GYPA, FAM185A, FEZ1, LAMB4, GAB2, NBPF15, CEBPZ, BCL2L13, PRDM2, COL6A6, ZNF3, SBF2, DPF3, AOX1, TMEM108, FBXW10B, KIAA2012, CHD9, BTN3A2, IL36R, ADGRF1, TNIP2, ZNF469, MUC20, GBP7, OR2T4, TMT1A, SCAMP4, SPATA31C1, OXGR1, SLFN14, FAT2, SOS2, MMP17, PDE12, CERKL, LMO7, FLG2, ZDHHC13, TPD52L1, ARHGAP22, MAGED2, ADAMTS7, AGAP9, RIF1, WHAMM, CGREF1, MEAK7, ZNF735, ANGEL1, NAV2, PTH, AKAP9, KRT27, COL4A6, TSKS, INTS6, FAM91A1, FBXO43, NAV3, AKAP10, CDC14B, MAML2, FFAR4, PRPSAP2, PHF21A, KRT5, COL14A1, CTNNA2, VPS13C, PNMA8B, TRIM49C, CUL2, SERPINA10, PGLYRP4, MYH3, MELTF, TMEM156, DNAAF3, PANK2, DIPK1B, TULP1, POLD1, SPATA20, TRIM51, MAP4K5, GJA4, OPLAH, ZBTB1, FLNC, TRPC3, ARHGAP5, DYNLL1, FAM194C, PRKG1, ARHGEF33, LAD1, KIF26B, AP1M2, TMEM52, ANKRD36B, ZNF480, PSIP1, NLRP2, CMPK2, NCF1, MTMR4, DDX11, HLA-DQB1, FHIP2B, GLP1R, OR5AU1, ZNF746, HTT, CYP2A7, ZNF98, PHLDB3, POU5F1B, IK, THAP12, CYP2D6, RECQL4, CRISP1, VAV3, PRR15, TXLNB, EIF4B, AGGF1, RGPD3, TSC2, ASB16, NKTR, CD6, CEP89, TMEM131, WDR87, BLTP3B, SHOC1, OSR2, BSCL2, ATP5PB, TCHH, LRRC66, CDH1, NSRP1, SLC25A3, ELMOD3, ABCA5, ZSWIM2, DYNC1H1, SPDL1, PPM1E, CDH3, PNPLA3, FLG, CEP112, CNNM4, C7, TMC8, RIN2, ERAP2, MYCL, OR2T29, NSMAF, KRTAP24-1, COL6A5, KCNQ3, SMC6, CSPG4, PANK3, SYK, ABHD17A, RBMX, MUC17, SPICE1, ZNF778, OAS2, MIGA1, AIMP1, GOLGA6L2, TGM6, MFSD11, BPIFB4, USP32, SPATA31G1, THAP9, LTN1, PDCD6IP, MAGEC1, HHATL, RBM44, NME8, RNF220, PCLO, PPP1R15B, BPIFB6, CFTR, ABCA13, ZNF362, COX10, CKMT1B, GALNT2, CHD2, GAA, ZFPM1, ZFP91, PLIN4, PPIAL4G, OR51A4, HACD3, PRB3, RPGR, KRTAP4-7, LRRC18, SMC1B, VPS8, TIMM21, PAAF1, IRF2BP1, CROCC, CES1, PRAM1, PIEZO1, CADPS2, CRPPA, MST1, SYNE1, CEACAM20, GRIN3A, EGF, TAS2R50, SART1, MYADML2, LRRC7, WASF3, GOLGA6L4, FBLN1, DNAAF11, YY1, GIT1, OTUD7A, TRAK2, POLG, BAAT, MYO9B, ASCC3, SELE, LOC102724197, DNHD1, KPNA5, ALDH3B2, THOC1, PCNT, ERCC6L2, PDGFRA, GOLGA8B, RP1L1, FKBP9, GALNTL5, PRODH, SDHA, OXA1L, OR5H2, GPATCH2, EIF5AL1, TRIM6, DGKQ, CSMD1, IRF8, BPIFC, NID1, IGLON5, CPA6, RPP40, PRMT3, PLTP, CUBN, TEKT4, P3H1, TBC1D20, TARBP1, DYNC2H1, SIPA1L2, ANO2, TCEAL2, TIGD3, RIN3, DNAH2, TNN, OR5AR1, FCGBP, KCNK15, USH2A, TREML4, CTBP2, KRTAP5-4, GARIN1A, CNKSR1, BCR, ADGB, FBN2, GGCX, ANAPC1, SIPA1, HDX, DENND2C, AURKC, TBC1D3B, DDX51, GPC3, PCOLCE2, CCDC148, ABCA8, CGGBP1, CEP170, ANKLE2, VEZT, EEF1A1, POLM, RBFOX3, OOEP, ZNF592, FRG1, CNOT1, TAT, SNAPC5, RABEP1, TUBA1B, TENM2, EPG5, CNTN3, LRRC14B, CDC27, LRRC37B, TBC1D12, HNF1B, MIGA2, OR51A7, PCDHB11, NUBP1, MAGEC3, CEP350, GLIS2, CDH18, ACOT2, NOP14, COL5A3, NPAP1, ANKRD26, PLIN3, LMTK2, TENM4, F9, TIAM2, ATP1A3, PABPC4L, SLC4A5, SETX, DRC3, SLC12A3, ITGA5, INO80, OR4A16, CCDC60, KRT20, ARFGAP1, ANKRD24, SOHLH1, GRIN1, AXDND1, MSC, WDR72, KDM6B, UBXN11, SHBG, F12, ATL1, FUCA2, ANK3, PCMTD1, ZNF462, LSS, KRT25, OR5AP2, ZNF665, C8orf48, ELP1, ZNF318, OR2T35, HSPA12B, REPS1, TERB2, GOLGA6L10, EXOC3L4, HSPA9, PKD1L2, TENM3, AHNAK2, PAK4, OR1L3, NRDC, FCRL6, PCDHA4, LAMA2, GPSM1, TAS2R31, DDX21, ADM5, PGLYRP3, FOXD4L6, FRYL, ZNF91, BAHD1, SLC7A2, IDH2, RPTN, OR4C15, LRRK2, PCDHA8, SYT7, PTCHD3, MRC1, KRABD2, GOLGA8H, SLC2A9, SRA1, VASN, ZWILCH, ZNF337, RSF1, FOLH1, PLEC, F5, SYNE2, ANLN, ATXN3, FBXO31, BFSP1, CDKL3, TCERG1L, ESYT3, POTEJ, USP6, TMEM263, RUNDC1, MUC12, PCDHA9, RCAN3, SLF2, ZNF676, SACK1G, SYT14, DPY19L2, SIRPA, LGR4, RECK, SLC1A4, CCDC50, POLR1A, PXDNL, ARHGAP35, PARD3, KIAA0825, MLPH, KHDRBS2, TAS2R46, SPAG9, KRT6B, MYO19, ZNF141, RPL19, ATR, DGKG, PPM1G, CES4A, PAXIP1, VWA5A, UPK3BL1, ACSM2A, CATSPERD, ADAMTS14, CCN2, TPSD1, ATP11C, MAP4K3, SHC1, HRNR, PKD2L1, PDZK1, EMC9, PTCH2, CEMIP, CDK11B, UIMC1, PDIA2, NPIPB11, CTAGE6, CABS1, COQ2, TCHHL1, KRTAP4-9, LYST, HMGN1, IFT88, TPR, CISD2, LILRB1, GALR3, AK9, DZIP3, CCDC146, CA10, POTEF, ADAMTSL1, POTEI, ADAMTS15, TNNT2, FRG2, SLC16A4, PYROXD2, RPP30, NBPF19, CFAP251, MS4A14, BPI, DCAF8L2, SORBS1, DUSP16, CACNA1C, ILF2, SPATA31C2, MUC3A, SENP5, ABLIM3, GOT2, CEL, SLC6A19, NDNF, HNRNPC, OR5H1, LRRC39, SLC9B1, KLRC4, BMP2K, CCDC102B, ACSM5, CYP4A22, FOXN1, ABCG2, TRPM6, CTU2, KRT7, CFI, MMAA, EPN3, TTN, MEGF11, ARHGAP30, RNF17, BHLHE23, RAD54L, F13A1, EPHB1, TRIM65, FCRL3, VPREB1, PRSS54, DSCC1, KRTAP4-5, RAB3GAP2, DNAH3, LRRC69, ERICH6B, SERPINA1, FSTL4, TBC1D9, PDE4DIP, RHOT1, IL34, PLCG1, DBX2, PLA2G4A, RNF151, TAS2R30, ERVFRD-1, LRP8, PTPRA, POLDIP3, LTBP2, TRMT2A, OR4A15, ADAM28, ZSWIM1, RAB23, BAIAP2L2, VCF2, LAMB3, POTEG, RNF115, SNAP47, PLAAT2, OR2B11, NPAS3, TENT4A, AKAP8, LRP1B, GRAP2, CEP290, TCF25, OR11H2, RSPH3, ANKRD28, TBC1D10C, ATP1A2, VPS41, SFTPA1, SAMD9L, COL1A2, HLA-B, GJB3, EHMT1, HNF4A, ARMS2, DOCK2, KMT2C, NKAPL, PMS2, PDPR, RDH13, CHST2, GZMH, AGAP4, ZBTB42, VN1R4, NEK5, CDC25C, DISP2, RPGRIP1L, M1AP, POLR2J2, SLITRK4, OSBPL5, CACNA1H, C1orf87, DYNC1LI2, BRD7, DMKN, MYBBP1A, SEC23B, PCDHB12, KRTAP9-7, GRID2, EYS, ZFYVE28, SLC25A51, PRAMEF1, TBC1D16, WNT7B, P2RY2, ANKRD36, KLRB1, PRSS3, ADGRD1, PAM, MRPS5, CLNK, RALGAPA2, IL18RAP, CCDC43, ADSS1, ALDH1B1, CLCN7, CRYBB2, OR5H14, PABPC3, CEP55, SIGLEC9, C9, SLC15A1, SH2B3, HLA-DRB5, SIMC1, CHD6, RYR3, SPATA31A3, MUC7, PSG9, PLBD2, RFPL4A, PTPN21, FRG2B, ZNF518B, NEB, TTLL12, RBM12B, COL10A1, ZCWPW1, KRT37, MROH9, CEP85L, POTEC, WRN, MADCAM1, CRLF3, SUPT6H, MCMBP, SYNRG, ACTRT3, NDUFAF2, DIP2A, PAPOLA, HVCN1, METTL16, ELN, ZFHX3, SLC15A3, SLC35G5, AGRN, GOLGA8M, SLC34A1, AANAT, SIRPB1, ZNF717, PLCH1, CFAP300, CD101, KRT3, PGM2, AP2A1, CCIN, CETP, FER1L5, ZBTB3, SPATA31F1, SLA, NUP50, SCN3A, AAGAB, RADIL, ELFN2, FUT7, RBM12, KCTD9, OR10AD1, RIPK2, DIMT1, CELA1, CRTAC1, ACTR3B, TRIM43B, NEK2, NBAS, BOLL, ZNF470, HRC, POM121C, SLC39A4, DENND4B, ACAT1, SPN, CDON, ZNF600, TSPAN8, WDR97, MYRFL, THY1, SPDYE6, TPCN2, CLTCL1, POLQ, IFT38, ESF1, TSGA10, TNRC18, TBX18, SLC17A9, DSPP, PRDM6, EFL1, OTOG, SRPK1, SLC13A1, NPIPA1, EMILIN2, TUBA3D, POLL, HARS1, ANKEF1, NCOA3, PCDHGA5, BIRC6, TBC1D32, CATSPERE, ADAMTS16, RCBTB2, RMND1, RPL4, BCL2, GGA2, ALDH1L1, OR5T2, GGT1, KRCC1, RBM15, PCDHGB4, MS4A15, IFT52, SIN3A, ATP8B2, OR4K5, KIT, NBPF26, FAT1, ESRRA, PER3, ANP32B, NUP205, JRK, PCDHA3, KRTAP5-5, WDR27, MYL5, OXCT2, TOPBP1, LHCGR, LRRC31, TAS2R43, FRMD3, CD200, NOX3, IFI16, LRRC37A3, TRIM64B, VENTX, SLC25A10, ZNF816, TPTE2, USHBP1, PRH2, STK31, HSPA8, ICAM3, NBPF14, LGR5, FHAD1, FBXO42, SLC16A5, ACTL9, KAT6A, NEO1, KRT85, CLP1, NUTM2B, BTAF1, RANBP2, MS4A5, OGFR, QPCT, KLHDC7A, AQP7, TMEM247, C15orf40, DNAH6, MANEA, FANCA, CAPZB, DERL1, MYO6, RNASET2, SLC60A2, HERC5, CD22, RHBDF2, PIGW, TIPIN, ALPP, SPG11, RHPN2, AFF3, SLC9A5, HIRIP3, GOLGA4, ATP5PO, NBPF10, ECH1, PRM2, HSPA6, HRG, CEP295, OR7D4, CLCNKA, SLC6A9, DROSHA, SAT1, MRPL2, C10orf90, KRTAP10-6, NUTM1, WEE2, UGGT2, PPT1, KMT2D, RPAP1, SRBD1, GPR31, CYP2A6, ATG4B, SLC38A11, ZNF225, PSG4, FAM237A, PMVK, AGAP5, FDFT1, GRIA4, LOXHD1, TDG, UTP14C, PHACTR2, METTL17, OR11H1, GOLGA6C, DYNLL2, CHSY3, METTL2B, ZNF83, NUDT12, ATXN2, GLIPR1L2, EXOSC7, RBMXL3, ALG1, LIFR, SLC2A11, PPP2R3A, TACSTD2, SERPINF2, KRTAP10-1, TACC2, TRPA1, LRRN2, KIF6, PCDHA6, RUBCN, EIF2AK1, TRIM48, GLG1, YTHDC2, SERPINA7, NKPD1, ACOXL, DRC1, NF1, NKX6-2, SLC12A2, ELOB, COL6A3, IFT140, GGTLC2, ZNF705A, LRTM3, SLC38A10, CACNA2D3, PRPS1L1, SH3GLB1, NCOA6, USP17L17, DNAJC5B, SARM1, ATE1, EGLN2, OR4C3, SLC25A32, CLASP2, KCTD14, ORC3, SPMIP4, LYSMD4, KLHDC4, MBL2, SEC63, TPGS2, LAIR1, CPLANE1, TRPC6, GPR27, AQP10, ABRA, IL22RA2, KRT26, EIF2AK3, DGKZ, FAAP20, POLR2A, ANKRD31, AVEN, CAP2, JPH3, SYT15, WDR73, MPDZ, LRIT3, DOK3, CDYL, ANTXR1, HRH4, NKD2, MZT2A, PTCH1, FOXD4L5, NUP153, ATL2, PDZD2, BAG3, GSDME, SLC6A12, TNFRSF10A, SERPINE3, SH3RF1, POTEE, JAK3, DBH, UTS2, PTPRC, CYTH3, SAT2, CNGB1, FUT3, NBPF3, BMP3, DNAH5, ARMH3, MSH3, KRT39, NLRP9, TTC3, MMP10, NOX5, LIAT1, KRTAP4-3, PDLIM4, GRIA1, RAD50, PRAMEF4, DERA, EZH2, IMMT, AP3D1, ARID4A, ZNF845, CGNL1, GSPT1, ANXA11, ENAM, ITLN2, ABCC8, HSD17B3, SRRM1, ZNF563, HERC2, GON4L, LRP2, AKAP1, EME2, UPB1, OAS3, LYRM9, TTF1, PLD4, FAHD2B, CERS3, CDH4, RRP12, HIPK3, C8orf76, TMEM67, TREM2, ZNF438, CNTRL, KRTAP10-2, STON2, ADAMTS12, MUC6, HCAR3, PVRIG, ME2, CNN2, ST6GAL2, PDLIM7, ATG101, ATRX, MYO1H, TMEM94, FRMPD3, KRTAP1-3, PLCB1, SPOCD1, RRP7A, ARHGAP28, PLAUR, ETV7, LTBP3, TEX13A, CLEC18C, PLEKHS1, ATG2A, KRTAP1-1, C1orf141, IGLL1, MS4A2, GANC, WASHC1, DEFA6, OCLN, ATXN1, CHRM3, ITGAE, RDH12, CCDC186, LMTK3, AGL, TEX10, NAT9, MTCL1, PDE1A, LIMS1, FER1L6, SIGLEC5, AP5B1, PGR, ZNF32, BBS10, RPS3A, DPY19L1, SETDB1, DTNBP1, CNPY1, TM9SF4, PIK3CA, E2F8, C1D, RRS1, EPHA2, SGO2, MROH2B, PTK7, ZNF860, FOXI1, SYNGR4, ANP32E, ARSD, ADAMTS8, TANC1, KLK11, ANKRD11, TOM1L2, MYOM3, FOXD4L1, NCOA2, TSLIG3B, DUSP28, CAMTA2, POU2AF2, NBPF11, CYP4B1, RAB40B, RRP8, USP11, TMEM135, HEXB, PRUNE2, NR5A1, CRYBG1, TSSC4, MST1R, TUBB2A, TDRD6, FOXD4, NDUFV2, ACSF3, CAGE1, DISP1, KRT1, SCARF1, PLG, COL20A1, CLRN2, OR52J3, TRIM42, REPIN1, EPB42, MAPK15, SMYD4, MERTK, ADAM29, RPGRIP1, ATP13A5, NEK10, ZFHX4, F8, ZNF664, PNPLA7, CARD6, TUBGCP3, AK2, TRAT1, BOC, SHLD2, PSTK, C2orf78, PCDHGA2, CAMKK1, EXT1, UBE3B, BTRC, LCOR, CCDC6, FRMPD2, C10orf67, GOLGA6L6, CFAP44, NBPF12, SAXO6, PSG7, ABHD8, BCL2L12, ST8SIA6, USP36, TMCO1, USP24, BRAT1, TAF1A, DNM1L, STXBP1, MDGA2, ZNFX1, MCF2L2, MCM8, LAMC1, MYBPH, SLC10A2, GPR20, TRIP13, OSBP, PSG1, SVEP1, GAPVD1, WDR43, RBMXL1, KRTAP4-8, KRT6A, SIM2, NPW, MACF1, GXYLT1, MORC1, SLC25A2, NOTCH1, DMXL1, NAA25, KHDC1, DOCK6, PRR22, POTEH, WDR49, DDX31, CCDC14, WWP1, CFAP54, BDKRB2, ROS1, PARD3B, ASPHD2, COLEC12, DNAH8, LIMK2, COL7A1, EML6, CLEC18B, UNC119B, MCM7, TMEM14B, KCNA5, CTCFL, MKS1, CRYBG3, PRIM2, OR2D2, ANKRD30A, DST, ESS2, ZNF705B, AUTS2, SPATA31A6, CORO1C, AHCTF1, ABCA6, KIF25, CIZ1, CLMP, RAPGEF3, HNRNPL, LPCAT1, KIF27, SLC27A6, HSPH1, VCX, TOP2B, TMPRSS13, ZNF302, UNC13C, PPP1R3C, TTC7A, MLLT6, MYOCD, INSC, CRCP, KTN1, LYPLA2, NSD1, DENND2B, FASN, SDR9C7, RGPD4, GTF2IRD2, CHTF18, HAGHL, CENPW, FAM178B, DIPK2A, CEP43, ZHX3, SECISBP2L, RNASEH1, SMG1, PRAMEF2, IGSF1, TMEM235, SOX14, DCSTAMP, GAB4, TMEM109, SERPINB12, C5orf34, CD24, PLAAT5, PAK2, SEL1L2, ZNF780B, ATF6, SORCS2, SPATA17
Column: 41598_2019_44143_MOESM2_ESM.xls-Sheet1-Unnamed_9
Caption: Dataset 1

Paper: PMC6547758 (part 6 of 6)
